Paper: PMC6908635
Gene lists read by software from the paper's tables and supplementary files (Rummagene). Names were converted to human gene symbols, whatever the organism studied; row order is not kept.

Column: 41467_2019_13286_MOESM6_ESM.xlsx-SD3-Supplementary_Data_3_Genes_with_consistent_copy-number_gain_or_loss_in_Cluster_3
Caption: genomic alterations that were found to be associated with DDLPS are summarized in Fig. **3**  Supplementary Data 3
Genes (140): ACP5, ADAMTSL4, ADRB3, ANGPTL6, ANGPTL8, AP1M2, APH1A, AQP10, ARRDC5, ASH2L, ATG4D, ATP8B2, BAG4, C19orf38, C1orf54, CARM1, CCDC159, CDC37, CDKN2D, CFAP141, CIART, CNN1, COL5A3, CREB3L4, DDHD2, DNM2, DNMT1, DOCK6, DUSP21, ECM1, ECSIT, EIF3G, EIF4EBP1, ELAVL3, ELOF1, ENSA, EPOR, FDX2, FEM1A, FUNDC1, GOLPH3L, GOT1L1, HAX1, ICAM1, ICAM3, ICAM4, ICAM5, IL6R, ILF3, JTB, KANK2, KDM6A, KEAP1, KRI1, LDLR, LSM1, LTAP1, MCL1, MRPL4, MRPS21, NSD3, NUP210L, ODAD3, OR1M1, OR7D2, OR7D4, OR7G1, OR7G2, OR7G3, P2RY11, PDE4A, PLIN3, PLPP5, PLPPR2, PPAN, PPAN-P2RY11, PRKCSH, PROS1, PRPF3, QTRT1, RAB11FIP1, RAB13, RAB3D, RAVER1, RDH8, RGL3, RHBDF1, RPRD2, RPS27, S100A5, S100A6, S100A7, S1PR2, S1PR5, SHE, SHFL, SLC39A1, SLC44A2, SMARCA4, SPC24, STAR, SWSAP1, TARS2, TDRD10, TICAM1, TIMM29, TLE6, TMED1, TMEM205, TPM3, TSPAN16, TYK2, UBAP2L, YIPF2, ZGLP1, ZNF136, ZNF20, ZNF317, ZNF433, ZNF44, ZNF440, ZNF441, ZNF442, ZNF443, ZNF490, ZNF491, ZNF556, ZNF563, ZNF564, ZNF57, ZNF625, ZNF627, ZNF653, ZNF709, ZNF763, ZNF77, ZNF799, ZNF823, ZNF844, ZNF878

Column: 41467_2019_13286_MOESM4_ESM.xlsx-SD1-Unnamed_5
Caption: Based on exome sequencing for **1**  Supplementary Data 1
Genes (45): ADAMTS17, APBA1, ATP5F1D, ATP6V1C1, ATP7A, BTNL3, BYSL, CCNE1, CD44, CDH4, CHMP2B, CIMAP1D, CPM, DNAJC5, DNM3, DNMT1, ECM1, ELANE, FGF6, GID8, HGFAC, HRH3, HYDIN, IGF1R, JUN, LYAR, MAGT1, MED16, MOK, MRGPRF, NFE2L3, NR0B1, NSD2, PHC1, PLCG1, PLPPR3, PPAN, RBBP8NL, RNF212, SRMS, TACC3, TERT, TMEM129, UST, UTRN

Column: 41467_2019_13286_MOESM4_ESM.xlsx-SD1-Unnamed_6
Caption: Based on exome sequencing for **1**  Supplementary Data 1
Genes (41): ADD1, ATRX, AZU1, BTNL8, CABLES2, CADM2, CCND1, CCND3, CHRNA4, CLPTM1L, ENSA, FGF23, FGGY, FSTL3, GK, GPR174, GPX4, IDUA, KISS1R, KLF9, LSM14B, MDM2, MEF2A, MRGBP, MRPL21, MXD4, NELFA, NPVF, ODF1, OTOP1, P2RY11, PRSS57, SASH1, SLC1A2, SS18L1, TAF4, TOP1, TRAF3, UBL5, URI1, UVSSA

Column: 41467_2019_13286_MOESM4_ESM.xlsx-SD1-Unnamed_7
Caption: Based on exome sequencing for **1**  Supplementary Data 1
Genes (37): ABCA7, ADRA2C, ANGPTL6, ARFGAP1, ASPNAT, C19orf12, COL9A3, COX7B, CPLX1, CPT1A, GZMM, HCN2, KLF10, LETM1, MAFB, MAGEB1, MCL1, MED20, MIDN, MTG2, PDHX, PIN1, RTL3, SLC35E3, SLC6A18, SMC5, SPMIP4, SYNM, TECPR2, TPCN2, TPD52L2, VGLL3, ZFP62, ZFYVE28, ZGPAT, ZNF141, ZNF595

Column: 41467_2019_13286_MOESM4_ESM.xlsx-SD1-Unnamed_8
Caption: Based on exome sequencing for **1**  Supplementary Data 1
Genes (31): ATP5ME, BSG, CFAP95, EEF1A2, EIF3G, FAM53A, FGF3, GMEB2, HELZ2, LPAR4, LRPAP1, LTO1, MAGEB2, MSANTD1, OLFM2, PALM, PAMR1, PGAM4, R3HDM4, RCOR1, RPRD2, RRM2B, SBNO2, SLBP, SLC26A1, SLC2A4RG, TAF8, TNFRSF6B, TNIP2, TTC23, ZHX3

Column: 41467_2019_13286_MOESM4_ESM.xlsx-SD1-Unnamed_9
Caption: Based on exome sequencing for **1**  Supplementary Data 1
Genes (27): ADAMTSL4, ARHGAP45, ARRDC4, BHLHE23, CDC34, CINP, COL20A1, CTBP1, DHX35, EHF, FGF4, HAUS3, KCNQ2, MAGEB3, MAMDC2, MSX1, NOP14, NSG1, OSBPL2, PGK1, POLR2E, S1PR2, SLCO4A1, TMEM259, UBR5, ZBTB49, ZNF846

Column: 41467_2019_13286_MOESM4_ESM.xlsx-SD1-Unnamed_10
Caption: Based on exome sequencing for **1**  Supplementary Data 1
Genes (25): APIP, ARFRP1, AZIN1, CIRBP, COL5A3, DGKQ, FAM193A, GOLPH3L, IGHMBP2, ITM2A, LAMA5, LPIN3, MAGEB4, MYL5, NKAIN4, POLN, POLRMT, PTAR1, SHC2, SLC17A9, STMN3, STX18, TPGS1, ZNF721, ZNF839

Column: 41467_2019_13286_MOESM4_ESM.xlsx-SD1-Unnamed_11
Caption: Based on exome sequencing for **1**  Supplementary Data 1
Genes (22): ANKRD9, CNN2, CYSLTR1, FGF19, FGF22, FGFR3, FGFRL1, GRHL2, GRIN3B, LRRC28, NICOL1, NTSR1, PDE6B, PRTN3, RDH8, RTEL1, SLC49A3, SLC75A1, TARS2, TASL, TCFL5, ZNF718

Column: 41467_2019_13286_MOESM4_ESM.xlsx-SD1-Unnamed_12
Caption: Based on exome sequencing for **1**  Supplementary Data 1
Genes (20): ADRM1, CFD, CYTL1, FAM174C, FNDC11, GAK, GATA5, LYSMD4, MAEA, MISP, MYEOV, NCALD, P2RY10, PPAN-P2RY11, PSMA7, PTBP1, RGS12, TMEM175, YTHDF1, ZNF562

Column: 41467_2019_13286_MOESM4_ESM.xlsx-SD1-Unnamed_13
Caption: Based on exome sequencing for **1**  Supplementary Data 1
Genes (18): ANO1, ARID3A, DOK7, FBXL12, GRK4, LIME1, OGFR, PCGF3, PGPEP1L, PIGG, PPDPF, PTK6, RNF126, RNF4, STK11, TBX22, TMEM128, ZBTB46

Column: 41467_2019_13286_MOESM4_ESM.xlsx-SD1-Unnamed_14
Caption: Based on exome sequencing for **1**  Supplementary Data 1
Genes (18): ABHD16B, BIRC7, CBARP, DIDO1, EFNA2, HTT, MADCAM1, MRGPRD, RPS21, SH3BP2, SHFL, SPATS1, SPON2, STK32B, TAF9B, UCKL1, WDR18, ZNF732

Column: 41467_2019_13286_MOESM5_ESM.xlsx-SD2-Unnamed_5
Caption: on exome sequencing for 115 pairs of DDLPS and normal tissue samples, we identified **2**  Supplementary Data 2
Genes (66): ACP1, ACR, ADGRB3, AGTR2, AMY1A, ANKRD11, APOD, BCL2L14, BMI1, BOP1, BRWD3, CCDC127, CCT6A, CDC27, CDH7, CDKN2B, CLDND1, CSNK2A1, CYB5R4, CYP2E1, DEFA1, DEFB132, DLGAP2, DTYMK, EN2, ETS1, ETV6, EVI2A, FAM90A14, FOXF2, FRG1, FUT4, GALNT9, GPT, IRAK1BP1, KHDC1, KIF25, MUC6, MYO6, NPM1, OGFRL1, OR2T34, OR4P4, PCCA, PHF10, PKDREJ, PRB2, PRMT2, RBM33, RPS29, RPS6KA6, SCRT2, SDHA, SET, SLC25A6, SLC52A2, SNAP91, SUCO, TFDP1, UBE2M, XRN2, ZMYND11, ZNF10, ZNF75A, ZNF770, ZNF91

Column: 41467_2019_13286_MOESM5_ESM.xlsx-SD2-Unnamed_6
Caption: on exome sequencing for 115 pairs of DDLPS and normal tissue samples, we identified **2**  Supplementary Data 2
Genes (57): AFDN, AMY1B, ARHGAP39, B3GAT2, BCKDHB, BOD1L1, CDH19, CDPF1, CEP162, CPXCR1, CSF2RA, DEFA1B, DEFA3, DPH6, ELAVL2, ERICH1, ERMARD, EVI2B, FAM133A, FBXL6, FGF18, FLI1, FOXC1, FOXD4, HSF1, HTR5A, ING5, KLRC1, LGSN, MUC20, NKX2-4, NT5E, OR4C16, OR5K2, PCNT, PIWIL4, PLEKHG4B, PLS3, PRR4, RABL2B, RPRML, SH3YL1, SLC52A3, SLC9A3, SLC9D1, SOX12, SPAG6, SUMF2, TAS2R43, TIGD7, TRIM28, TUBB8, TUBGCP5, ZIC2, ZNF268, ZNF717, ZNF724

Column: 41467_2019_13286_MOESM5_ESM.xlsx-SD2-Unnamed_7
Caption: on exome sequencing for 115 pairs of DDLPS and normal tissue samples, we identified **2**  Supplementary Data 2
Genes (44): AMY1C, CHMP2A, CNPY1, COL9A1, COMMD3, COMMD5, D2HGDH, DCUN1D2, DEFA4, DMRTA1, GMDS, GOLGA6L1, IL3RA, INSIG1, ITGBL1, KCNJ1, KHDC1, KLHL4, KLRC2, LRRC14B, LRRC75A, LUZP4, NF1, OR4C11, PDCD2, PDCD6, PGM3, PHIP, RIMS1, S100B, SATL1, SDHAF4, SMOC2, TAS2R31, TAS2R9, TBC1D20, TCF15, TLX3, TMEM18, TMX3, TONSL, ZNF34, ZNF517, ZNG1A

Column: 41467_2019_13286_MOESM5_ESM.xlsx-SD2-Unnamed_8
Caption: on exome sequencing for 115 pairs of DDLPS and normal tissue samples, we identified **2**  Supplementary Data 2
Genes (37): ADPRHL1, ALKAL2, AMY2A, C20orf96, CAAP1, CATSPERQ, CD109, CHM, COL12A1, CPSF1, DDX43, DEFA5, DIP2A, DOCK8, DOP1A, DSEL, EBLN1, FRMD1, HMGN5, IRF4, KCNJ5, KLRC3, LRCH2, OMG, OOEP, OR4S2, PSMB1, RBCK1, RPL8, SCRT1, SH3BGRL2, SHH, SHOX, TAS2R46, TAS2R8, TM9SF2, TPPP

Column: 41467_2019_13286_MOESM5_ESM.xlsx-SD2-Unnamed_9
Caption: on exome sequencing for 115 pairs of DDLPS and normal tissue samples, we identified **2**  Supplementary Data 2
Genes (27): AMY2B, ANGPT4, ARHGAP32, C8orf82, COL19A1, CYLC1, ELOVL4, EXOC2, EXOC3, GTPBP6, KHDC3L, PAXIP1, PHF3, POF1B, PPP1R16A, PRB1, RBMXL3, SRXN1, TAS2R30, TAS2R7, TBP, TENT5A, TMTC4, TUSC1, ZFTRAF1, ZNF7, ZNF705G

Column: 41467_2019_13286_MOESM5_ESM.xlsx-SD2-Unnamed_10
Caption: on exome sequencing for 115 pairs of DDLPS and normal tissue samples, we identified **2**  Supplementary Data 2
Genes (26): CDC50A, COX7A2, DEFB127, DUSP22, FAM110C, FAM120B, KHDC1L, LMBR1, LRRC24, MTO1, NAP1L3, NTNG1, PPP2R3B, PRB3, PRSS35, TAS2R13, TAS2R19, TGIF2LX, TP53AIP1, TPBG, TRIB3, UBE3D, VPS28, ZIC5, ZNF16, ZNF251

Column: 41467_2019_13286_MOESM5_ESM.xlsx-SD2-Unnamed_11
Caption: on exome sequencing for 115 pairs of DDLPS and normal tissue samples, we identified **2**  Supplementary Data 2
Genes (26): CEP72, COMMD3-BMI1, DACH2, DEFB129, DEFB4B, DGAT1, DYNLT2, EEF1A1, FOXQ1, GGACT, HGH1, IBTK, KIFC2, LCA5, LMBRD1, MRAP2, NRSN2, PLCXD1, POU3F4, PRB4, PRMT6, SCX, TAS2R10, TAS2R20, TTK, WASHC1

Column: 41467_2019_13286_MOESM5_ESM.xlsx-SD2-Unnamed_12
Caption: on exome sequencing for 115 pairs of DDLPS and normal tissue samples, we identified **2**  Supplementary Data 2
Genes (25): AHRR, APOOL, CLYBL, CRLF2, DACT2, DEFB125, DEFB126, FOXH1, HTR1B, HUS1B, KCNQ5, KHDRBS2, MROH1, NOM1, PRH1, PTP4A1, RNPC3, RWDD2A, SENP6, SH3BGRL, SLC33A2, SLC39A4, TAS2R14, TAS2R50, THBS2

Column: 41467_2019_13286_MOESM5_ESM.xlsx-SD2-Unnamed_13
Caption: on exome sequencing for 115 pairs of DDLPS and normal tissue samples, we identified **2**  Supplementary Data 2
Genes (18): ADCK5, CGAS, DEFB128, DPPA5, FAM110A, FAM135A, HDX, IMPG1, MAGOHB, NALCN, PRH2, RECQL4, SLC17A5, TBX18, WDR27, ZDHHC11, ZNF250, ZNF711

Column: 41467_2019_13286_MOESM5_ESM.xlsx-SD2-Unnamed_14
Caption: on exome sequencing for 115 pairs of DDLPS and normal tissue samples, we identified **2**  Supplementary Data 2
Genes (20): C6orf120, C8orf33, DEFB109B, DLL1, EYS, FILIP1, HMGN3, LRRC14, ME1, PABPC5, PCDH11X, RIPPLY2, RNF32, RSPO4, SCX, SMAP1, STYK1, TAS2R42, YBX3, ZCCHC3
